Source: Rummagene, which extracts columns of genes from supplementary tables. Genes are given as human symbols even where the study used another organism, and not in the table's order.

Genes (352): ADCK5 ADGRL2 ADK AFMID AKT3 ALDH1L2 AMN1 ANAPC1 ANKRD28 ANKRD36 ANKRD46 APPL2 ARHGAP5 ARHGEF12 ARHGEF17 ARL15 ARL5A ARL8A ARRDC4 ARSG ASB3 ATP9A ATRX ATXN1 B2M B3GLCT BCAT1 BCL9 BRIP1 BRWD3 C1orf52 CADM1 CALCOCO2 CAPRIN1 CASP7 CCND1 CDYL CELF2 CENPH CEP85L CEP97 CFAP263 CHM CISD2 CIT CKAP5 CLPB CMBL CMPK1 COL4A1 CPSF2 CRIPT CRISPLD1 CRLS1 CSPG5 CWF19L2 CYLD CYRIB DCUN1D5 DDX11 DEAF1 DENND4C DEPDC1 DIAPH2 DIS3 DLAT DNAJC13 DNAJC19 DNTTIP1 DPYSL3 DSE DTNB EEF1AKMT1 EFCAB14 EFNA5 EIF2AK2 EIF4E3 ELP2 ENPP1 EPB41 EPB41L2 ERP44 ESYT2 EXOC6B FAM110B FAM114A2 FAM161A FAM171A1 FARSB FBN2 FBXL17 FBXO11 FDX1 FHIT FOXN2 FRAS1 FUBP3 GALNT13 GCH1 GDI2 GET1 GFPT1 GINS1 GINS4 GLDC GMFB GMNN GNAL GOLGA5 GPALPP1 GPC6 HDGFL3 HEBP2 HMGN5 HPS1 HSDL1 HUWE1 HYCC2 IDH3A IGDCC4 IMPA1 ITGA6 ITGB1 KDM2A KDM4C KDM5B KIAA0586 KIF21A KLHL2 KNL1 KREMEN1 LAMC1 LAMC3 LAMP2 LANCL1 LARP4B LEPROTL1 LHFPL6 LIN7A LIN7C LPCAT1 LPCAT2 LPGAT1 LRRC28 LRRFIP2 LSM14A LTN1 LUC7L3 LYRM4 MAD2L1 MAGEA6 MANEA MAP4K1 MAP4K4 MAPK1IP1L MARCKS MCCC1 MCCC2 MCFD2 METAP2 MEX3C MINDY2 MINK1 MLLT6 MMS22L MNAT1 MOCOS MRPL19 MRPL42 MRTFA MSI2 MXD1 MYEF2 NARS1 NCKAP1 NDEL1 NDUFS1 NECTIN3 NEDD4 NEK4 NF1 NLN NOL9 NPAT NPIPB6 NSD2 NSFL1C NSUN2 NSUN4 NUB1 NUP155 ONECUT2 PARD3B PARP11 PCCB PCLAF PCNT PDCD2 PDIA3 PDK3 PDZRN3 PELI2 PEX1 PGM2 PHC1 PNPLA8 PNPT1 POLR1A POLR2K POLR2M POMP POPDC1 PPM1A PPP1CB PPP1R14C PPP2R1B PPP3CA PPP6C PRKAA2 PRKAB2 PRKAR1A PRKCE PRPSAP2 PRTG PTPN14 PYGL RAB14 RAB3GAP1 RAB3GAP2 RAD51B RADX REEP5 RELT RGL1 RNF149 ROCK1 ROR1 RPA1 RPGRIP1L RPL15 RPRD1A RPRD1B RPS20 RPS6KB1 RRAS2 RSRC1 SACS SAMD13 SAP30L SATB1 SCAPER SEC62 SELENOT SENP2 SENP7 SEPTIN10 SEPTIN11 SEPTIN8 SERINC3 SH3RF3 SHCBP1L SHTN1 SIPA1L2 SKP1 SLAIN1 SLC24A1 SLC25A3 SLC25A5 SLC2A13 SLC44A5 SLC66A2 SLU7 SMARCA2 SMARCA4 SMC2 SMC5 SMURF1 SNAP29 SNRNP48 SNTB2 SNX2 SOCS4 SPATA18 SPRING1 SPTB SRI SSH1 STAG1 STAU2 STRN STS STX7 SUSD1 SYNCRIP TAF2 TAF5L TARS3 TBC1D16 TBC1D4 TBC1D5 TBC1D8 TBCD TCEA2 TCEANC TEFM TET1 THAP1 THRAP3 TLK1 TM9SF3 TMEM38B TMEM44 TMEM63A TMEM63C TMX4 TNFRSF21 TNRC6B TPD52 TPR TRA2A TRIM2 TSPAN13 TTC39C TTC7B TTYH3 TWIST2 TXLNA TXNDC11 UBE2E2 UBE2R2 UBE3B UBE3C UNC5B UNK UQCRB URB1 VGLL4 VLDLR VPS36 WWOX YWHAQ YWHAZ YY1 ZCRB1 ZFAND1 ZNF326 ZNF483 ZNF608 ZNF774 ZNF787 ZWILCH ZZZ3
Column: ADVS-11-2409004-s012.xlsx-Sup_Table_3-Unnamed_1

Genes (1511): AASDHPPT ABAT ABCB1 ABCC4 ABCC6 ABCD3 ABHD17B ABHD17C ABHD3 ABL2 ABR ABTB3 ACACA ACAD9 ACBD6 ACBD7 ACP6 ACSL3 ACTR10 ACTR2 ACTR3 ACTR3B ACTR8 ACVR1 ADAM23 ADCY3 ADCY9 ADGRL2 ADIPOR2 ADPRM ADRB2 AEBP2 AFDN AFF1 AFG2A AFMID AFTPH AGAP1 AGAP3 AGBL3 AGO2 AGO3 AGRN AHCTF1 AIDA AK3 AKAP13 AKAP7 ALDH5A1 ALDH7A1 ALDH9A1 ALG1 ALG14 ALG5 ALG6 ALMS1 ALS2 AMMECR1 ANAPC1 ANKFY1 ANKRD28 ANKRD36 ANO4 AOPEP AP1AR AP1B1 AP2A2 AP2B1 AP5M1 APCDD1 APOLD1 APPL2 APTX AQR ARB2A ARCN1 ARFGAP1 ARFGEF2 ARHGAP28 ARHGAP42 ARHGAP44 ARHGAP5 ARL15 ARL17B ARL6 ARPC5 ASAP1 ASAP2 ASB13 ASB3 ASMTL ASS1 ATF1 ATF7 ATF7IP ATG14 ATG2B ATG7 ATP11B ATP11C ATP13A3 ATP1B3 ATP2B1 ATP5F1A ATP5MG ATP5PB ATP6AP2 ATP6V0E1 ATP6V1A ATP6V1C1 ATP6V1G1 ATP7A ATP9A ATP9B ATPAF2 ATXN3 ATXN7 AUH AXIN1 AZIN1 B3GLCT B4GALNT3 B4GALT1 B4GALT4 BABAM2 BACE1 BACE2 BAHCC1 BAZ2B BBS10 BBS4 BBX BCAT1 BCL2L13 BCL7C BCLAF3 BDP1 BICD1 BIRC6 BLOC1S6 BLTP3B BMAL2 BMP7 BMP8A BMPR2 BNC2 BNIP2 BPNT2 BPTF BRCA1 BRF1 BROX BRPF3 BRSK2 BTBD3 BTBD9 BTG3 BTNL9 C11orf24 C12orf75 C1orf21 C20orf96 C21orf91 C2CD3 C2orf68 C2orf69 C5orf15 CA2 CACHD1 CACNA1H CACNA2D3 CAMK2D CAMSAP2 CAPRIN1 CAPRIN2 CASK CAST CASTOR2 CBX1 CCAR2 CCDC127 CCDC15 CCDC171 CCDC18 CCDC85C CCDC91 CCDC93 CCNDBP1 CCNH CCSAP CCT4 CCZ1B CD2AP CD47 CD9 CDC14B CDC23 CDC25C CDC27 CDC42BPA CDC42BPB CDC42EP4 CDH2 CDK14 CDK2AP1 CDK5RAP1 CDK5RAP2 CEBPZ CEBPZOS CEP128 CEP170B CEP192 CEP20 CEP57 CEP70 CEP72 CERS6 CFAP44 CFL2 CGGBP1 CHCHD3 CHD6 CHD8 CHID1 CHKA CHLSN CHML CHPT1 CHST10 CHST11 CHSY1 CHSY3 CINP CIP2A CLASP1 CLASP2 CLCN3 CLPB CLSTN1 CMBL CMC2 CMIP CMSS1 CMTM4 CMTM6 CNOT4 CNRIP1 CNTLN CNTNAP3 CNTNAP3B COG2 COG3 COG6 COG8 COL13A1 COL4A5 COL5A1 COL6A2 COLEC12 COMMD1 COP1 COPB2 COPS3 COQ7 CORO1C COTL1 COX10 CPAP CPE CPLANE1 CPNE2 CPOX CPS1 CPSF1 CPSF2 CRACR2A CREB1 CREBRF CRIM1 CROCC CRTC3 CSNK2A2 CSPP1 CSRNP3 CTBP1 CTC1 CTDSP2 CTIF CTNNA1 CTNS CTR9 CTSB CTSC CUEDC1 CUL4B CUX1 CWF19L2 CXADR CXXC5 CYP4V2 CYREN CYRIB CYTH1 D2HGDH DAPK1 DCAF1 DCAF12 DCAF6 DCP2 DDAH1 DDHD2 DDX11 DDX24 DDX52 DEF8 DEK DENND2B DENND2C DENND5B DESI2 DGKD DGKH DHCR24 DHRSX DHX36 DIAPH3 DIP2B DIPK2A DIS3L2 DISC1 DLG1 DNAH14 DNAJB11 DNAJC10 DNAJC11 DNAJC19 DNAJC21 DNAJC5 DNAJC6 DNMT3A DOCK3 DOCK5 DPF3 DPH7 DPYSL5 DSCC1 DTL DTNA DTNB DUSP10 DYM ECD ECT2 EEFSEC EFNA5 EHD3 EID1 EIF2B3 EIF4A1 EIF4E3 EIF4G3 EIPR1 ELF1 ELMOD2 ELOVL7 ELP6 EMSY ENTPD5 ENTPD6 EOGT EP400 EPB41L2 EPB41L3 EPB41L5 EPHA3 EPHA4 EPHA7 EPRS1 EPS15 ERC1 ERC2 ERGIC1 ERI1 ERN1 ESF1 ESPL1 ESRRB ESYT2 ETFA ETNK1 EVI5 EXOC6B EXOC7 EXOSC9 EXPH5 EXT1 EXT2 FAM114A2 FAM117B FAM120B FAM169A FAM222B FANCE FAR2 FARP1 FASTKD1 FBN1 FBN2 FBRSL1 FBXL16 FBXL17 FBXL20 FBXL5 FBXO11 FBXO16 FBXO33 FBXO45 FDFT1 FDX1 FECH FER FERMT1 FERMT3 FEZ2 FHIT FHL2 FHOD3 FIRRM FKBP7 FLYWCH1 FMN2 FMNL2 FN3KRP FNBP1 FNBP1L FNDC3A FNDC3B FOSB FOXJ3 FOXK2 FOXN2 FOXN3 FRRS1 FSD1L FTO FZD6 GABPA GALK2 GALNS GALNT10 GALNT13 GALNT16 GALNT18 GALNT7 GANAB GAREM1 GARNL3 GASK1A GCA GCFC2 GCH1 GCLM GDAP2 GFPT1 GINS2 GJA1 GK5 GKAP1 GLB1 GLDC GM2A GMEB2 GNA13 GNAQ GNAS GNB4 GNE GNG12 GNG4 GNL3L GNPAT GNPTAB GOLGA4 GOLGA8K GOLGB1 GOLPH3 GOT2 GPATCH2 GPATCH8 GPC1 GPC4 GPC5 GPC6 GPD2 GPHN GPHRB GPM6B GPR107 GPR155 GPR160 GPSM1 GREB1 GREB1L GSE1 GSR GTF2A1 GTF2B GTF2H3 GTF2H5 GTF3C3 GTF3C4 GUF1 GXYLT2 GZF1 H4C14 HACD2 HADHA HAUS1 HDAC4 HDAC5 HDDC2 HDGFL3 HEATR3 HEATR5A HECA HELLS HIBCH HINFP HIVEP3 HLCS HMG20A HMGA2 HNRNPLL HOMER1 HOOK3 HPCAL1 HPS3 HRK HS1BP3 HS2ST1 HS6ST1 HS6ST2 HS6ST3 HSD17B12 HSPA4L HSPBAP1 HSPH1 HYCC2 IDE IFT54 IGF1R IGHMBP2 IKZF4 IL13RA1 ILKAP INA INTS14 INTS2 INTS4 INTU INVS IPO5 IPO7 IQCB1 IQGAP1 IQGAP2 IQSEC1 ITCH ITFG1 ITGA6 ITGB1 ITGB1BP1 ITM2B ITPK1 ITPR1 ITPR2 ITPRIPL2 JADE3 JAK1 JAZF1 JPH1 JPH3 KANK1 KAT2B KAZN KCNAB2 KCNB2 KCNIP3 KCNJ12 KCNMB4 KCNQ2 KCNT2 KCTD13 KDM1B KDM5A KDM6A KDM8 KIAA0232 KIAA0586 KIAA0753 KIAA1143 KIAA1328 KIAA1958 KIDINS220 KIF13A KIF14 KIF16B KIF1B KIF1C KIF24 KIF3A KIF3C KIFAP3 KIRREL1 KLF7 KLHL18 KLHL2 KLHL23 KLHL29 KLHL3 KRAS KRR1 KTN1 KYAT3 LACTB2 LAMA3 LAMC1 LAMP2 LAPTM4B LARS1 LARS2 LCOR LDAH LDLRAD3 LEF1 LEKR1 LHFPL2 LIN52 LIN7C LIPA LITAF LIX1L LMBR1 LMBRD1 LMNB1 LNPEP LNPK LNX2 LPP LRIG1 LRP1B LRP8 LRPPRC LRRC28 LRRC34 LRRC58 LSM12 LSM6 LSS LTBP1 LYN LYPD6 LYPLA1 LYRM7 LYSMD1 MACROD2 MAGI1 MAGI3 MAML2 MAN1A2 MAN1B1 MAN2A1 MAP1B MAP2K4 MAP2K6 MAP3K13 MAP3K14 MAP3K2 MAP3K9 MAP4 MAP4K4 MAP4K5 MAP9 MAPK4 MAPRE2 MARCHF6 MARF1 MARK3 MARVELD2 MAST4 MBD5 MBNL1 MBTPS1 MBTPS2 MCM10 MCM6 MCOLN2 MCPH1 MCU MCUB MDGA2 MDN1 ME2 MEAK7 MECOM MECP2 MED1 MED12L MED13L MED27 MED28 MEF2C MEGF11 MEGF9 MELK MET METTL21A METTL25 METTL6 METTL9 MFHAS1 MFSD12 MGAT5 MGME1 MIA2 MIB1 MID1 MID2 MIDEAS MIMS1 MINDY2 MINK1 MIPEP MIS18BP1 MLF1 MLIP MLXIP MMGT1 MMS22L MOB3B MON2 MORC2 MOSPD2 MOXD1 MPHOSPH6 MPZL1 MRC2 MRE11 MRPL19 MRPL21 MRPL42 MRPL45 MRPL48 MRPS31 MRPS9 MRTFB MTA3 MTCL1 MTFR1 MTHFS MTIF3 MTM1 MTMR12 MTMR7 MTR MVB12B MXD1 MYBL1 MYCBP MYH3 MYL12A MYO6 MYO9A N4BP2L2 NAA15 NAA30 NAB1 NACC2 NADK2 NAP1L1 NAPB NAV1 NBAS NBEA NBN NBPF1 NBPF11 NBPF8 NCK2 NCOA2 NCOA6 NCOR2 NCS1 NCSTN NDE1 NDUFA10 NDUFA12 NECAP2 NEDD1 NEDD4L NEK4 NEK7 NEK9 NELL2 NEMF NFIB NFX1 NGFR NHERF2 NIPA2 NIPAL3 NIPBL NKAP NKTR NLGN1 NME7 NMT1 NOM1 NOMO2 NOMO3 NOS1AP NPC1 NPIPB11 NPLOC4 NPRL3 NR2C1 NR2C2 NRXN3 NSD1 NSUN4 NTN1 NUAK1 NUB1 NUBP1 NUBPL NUDT3 NUFIP1 NUP133 NUP205 NUP35 NUP98 NUS1 NXN NXPE3 OBI1 OBSL1 ODF2L OGFRL1 OMA1 OPA1 OPHN1 ORC2 OSBPL10 OSBPL11 OSBPL1A OSBPL3 OSBPL5 OSBPL6 OSGIN2 OTUD3 OTUD6B OTULIN OXR1 PACS1 PAFAH1B1 PAG1 PAICS PAIP1 PAK2 PALM2AKAP2 PAPSS1 PAPSS2 PAQR3 PARD3B PARD6G PARN PATJ PAWR PAXIP1 PBK PBX1 PBX3 PCBD2 PCBP3 PCCA PCCB PCNT PCNX1 PCNX2 PDCD6 PDCD6IP PDE12 PDE3B PDE4D PDE8A PDGFC PDHX PDIA5 PDK3 PDXDC1 PEAK1 PECR PELI2 PEX2 PFDN4 PFKFB2 PGBD5 PHACTR4 PHAX PHB1 PHC1 PHF2 PHF20L1 PHLPP1 PI4KA PIBF1 PICALM PIEZO1 PIGK PIGN PIGP PIK3R1 PIP4K2A PIP5K1A PITPNA PITPNM3 PKN2 PKP4 PLA2G4A PLCB1 PLCB4 PLCL2 PLCXD2 PLD1 PLEKHA7 PLEKHG3 PLEKHM3 PLOD1 PLOD2 PLS1 PNO1 PNPLA8 POC1A POGLUT1 POLG2 POLI POLQ POLR1A POLR2M POM121C PPA2 PPAT PPFIBP1 PPIH PPM1E PPM1H PPP1R12A PPP1R2 PPP2R2D PPP2R5C PPP4R1 PPP4R3B PRAME PRDM11 PRDM16 PREPL PRICKLE1 PRKACB PRKAG2 PRKAR1A PRKAR2A PRKAR2B PRKCA PRKCE PRKCZ PRMT3 PROCA1 PRR11 PRRC1 PRTFDC1 PRXL2C PSD3 PSIP1 PSMA1 PSMB2 PSMD14 PSPC1 PTAR1 PTBP1 PTBP3 PTCH1 PTEN PTK2 PTP4A3 PTPA PTPN1 PTPN14 PTPN2 PTPN4 PTPRG PTRH1 PTS PURG PXYLP1 QRICH1 R3HDM1 RAB11FIP4 RAB21 RAB2A RAB31 RAB3GAP1 RAB40B RAB7A RAB8B RABGAP1 RABGAP1L RABL2A RAD17 RAD18 RAD51B RAD54B RAI14 RALGAPA1 RALGAPA2 RALY RANBP17 RAP1A RAPGEF1 RARB RASA1 RASA4B RASAL2 RB1 RB1CC1 RBBP5 RBL2 RBM19 RBM26 RBM6 RBM8A RBMS1 RBPMS RC3H2 RCAN1 RCL1 RDX RECQL REEP1 REEP3 REEP5 RELCH RERE REXO5 RFFL RFK RFTN2 RGCC RGL1 RGMA RGPD8 RGS5 RHOQ RIC1 RIC8B RIF1 RILPL1 RIN3 RIOK3 RIOX2 RIT1 RMI2 RMND5A RNASEH1 RNASEH2B RNF115 RNF14 RNF144A RNF149 RNF150 RNF169 RNF182 RNF19B RNF213 RNF220 RO60 ROBO1 ROBO2 ROCK2 ROR1 RPA1 RPE RPIA RPL14 RPL22L1 RPL37A RPN2 RPS12 RPS20 RPS3 RPS6KA3 RPS6KC1 RPTOR RRM1 RSL1D1 RSPH10B RSRC1 RTKN2 RTTN RUNDC1 RXRA SAAL1 SACM1L SAMHD1 SAR1B SARAF SARM1 SART3 SASH1 SBDS SBF2 SBNO1 SCAF11 SCAI SCAMP1 SCAP SCAPER SCARB2 SCMH1 SCYL2 SCYL3 SDC1 SDC2 SDHB SDK2 SEC11C SEC14L1 SEC62 SECISBP2 SEH1L SEL1L SELENOF SELENOI SEMA3D SEMA4D SEMA6A SENP1 SENP2 SENP7 SEPTIN10 SEPTIN8 SEPTIN9 SERF1A SERP1 SF3B4 SFXN5 SGCB SGSM2 SGTB SH3BGRL SH3BP5 SH3RF3 SHC1 SHCBP1 SHLD1 SIM2 SIPA1L1 SIPA1L2 SKA1 SKAP2 SKP1 SLC12A7 SLC16A10 SLC16A4 SLC1A1 SLC23A2 SLC25A26 SLC25A3 SLC25A37 SLC25A38 SLC25A40 SLC26A2 SLC35F1 SLC35F5 SLC35G2 SLC37A3 SLC38A3 SLC38A9 SLC39A11 SLC43A2 SLC44A1 SLC45A4 SLC6A6 SLC6A9 SLC71A2 SLC7A11 SLC7A2 SLF1 SLFN5 SLK SLMAP SLX4IP SMAD3 SMAD5 SMAD9 SMARCA2 SMARCAL1 SMARCD3 SMC6 SMG6 SMIM10L1 SMIM36 SMN2 SMPDL3B SMU1 SMYD2 SMYD4 SND1 SNIP1 SNTB2 SNTG2 SNX10 SNX11 SNX12 SNX29 SNX4 SOAT1 SOS2 SOWAHA SOX13 SOX6 SPAG9 SPART SPAST SPATA17 SPATA6L SPIRE1 SPIRE2 SPOP SPOPL SPPL3 SPRED2 SPRING1 SPSB4 SPTBN1 SPTLC2 SRBD1 SREBF2 SREK1IP1 SRGAP2C SRI SRPX SSBP3 SSH2 SSPN SSR3 SSX2IP ST6GAL1 ST7 ST7L ST8SIA4 STAM STAT5B STAU1 STIM1 STK10 STK3 STK33 STK39 STMP1 STUM STX17 STX2 SUB1 SUCLG2 SUDS3 SULT1A4 SUMO3 SVIP SYAP1 SYK SYNE2 SYNJ1 TADA2A TAF12 TAF1B TAF2 TAF4 TAF4B TANC1 TAOK1 TARBP1 TARS3 TBC1D13 TBC1D2B TBC1D31 TBC1D4 TBC1D9 TBCD TCF12 TCF3 TCF4 TCFL5 TDRD3 TEAD1 TENM1 TENM3 TENM4 TENT4B TEX2 TFB2M TFDP1 TFRC THADA THAP4 THRAP3 THSD4 TIAL1 TIAM1 TLCD3A TLE1 TLK1 TLK2 TM2D3 TM6SF1 TM7SF3 TM9SF2 TMCC2 TMED3 TMED7 TMED8 TMEM108 TMEM117 TMEM128 TMEM178B TMEM181 TMEM183A TMEM230 TMEM267 TMEM268 TMEM38B TMEM39A TMEM41B TMEM45A TMEM63A TMEM65 TMF1 TMOD4 TMTC1 TMTC4 TMX3 TNIK TNKS TNPO1 TOM1L2 TONSL TOR1AIP1 TOR2A TOR3A TP53I11 TP73 TPX2 TRAK1 TRAM1 TRAPPC10 TRAPPC12 TRAPPC9 TRIM66 TRIQK TRMT11 TRNT1 TRUB1 TSHZ2 TSLIG1 TSLIG2 TSNARE1 TSPAN9 TTC21B TTC27 TTC28 TTC3 TTC7B TTLL11 TTLL4 TTLL7 TUBB2B TUT7 TVP23B TXNDC11 TXNDC16 TXNRD1 TYW3 UBAP2 UBE2D1 UBE2E2 UBE2E3 UBE2G1 UBE2I UBE2K UBE2Q2 UBE2R2 UBOX5 UBQLN1 UBXN2A UFM1 UGCG UGDH UHRF2 UPF3B USO1 USP20 USP22 USP34 USP48 UTP4 VAMP4 VANGL2 VAPB VAV2 VCPIP1 VCPKMT VEZT VGLL3 VGLL4 VPS26B VPS35L VPS53 VTA1 VTI1B WARS2 WASHC1 WASHC2C WDR25 WDR33 WDR4 WDR59 WDR70 WDR91 WDSUB1 WIPF1 WIPI1 WLS WNK2 WNT5B WRAP73 WSB1 WWOX WWP1 WWTR1 XKR6 XPNPEP3 XPO1 XPO4 XPO6 XPOT XRN1 XRRA1 XXYLT1 YIPF6 YPEL2 YWHAG YY1 ZBED5 ZBTB20 ZBTB35 ZBTB40 ZBTB46 ZC2HC1A ZC3H14 ZC3H3 ZC3H7A ZCCHC2 ZCCHC9 ZDHHC11 ZDHHC11B ZDHHC13 ZDHHC18 ZDHHC21 ZDHHC9 ZEB2 ZFAND1 ZFHX3 ZFHX4 ZFP62 ZFPM1 ZFPM2 ZKSCAN1 ZMAT3 ZMPSTE24 ZNF169 ZNF215 ZNF235 ZNF276 ZNF280D ZNF292 ZNF326 ZNF512B ZNF516 ZNF536 ZNF605 ZNF608 ZNF618 ZNF652 ZNF704 ZNF821 ZNG1A ZNG1B ZNG1F ZNRF1 ZRANB3 ZWILCH ZZEF1
Column: ADVS-11-2409004-s007.xlsx-Sup_Table_4-Unnamed_1

Genes (435): ACADSB ADAM23 ADCY3 ADSS2 AIG1 AKAP7 ANKFY1 ANKRD13C ANKRD36 ANO6 ANXA6 AP1G1 APOLD1 APOOL APPL2 ARB2A ARFGEF3 ARL1 ARL17A ARL5A ARLN ASH1L ASPH ATAD1 ATF7IP ATP11C ATP2C1 ATP5F1A ATP6V1A ATRNL1 ATXN10 AZIN1 B4GALT6 BABAM2 BAZ1A BCKDHB BCL9 BLTP3B BMP2K BNIP2 BNIP3L BPNT2 BRIP1 BRWD3 BUB3 C11orf58 C1orf21 C8orf88 C9orf72 CA8 CACNA2D1 CACNA2D3 CALU CAMKMT CASK CBX3 CCDC50 CCDC85C CD9 CFDP1 CHD6 CHRAC1 CIPC CLASRP CLCN3 CLPB CLPTM1L CNIH1 CNOT4 CNTN1 CNTNAP3 COG6 COPS2 COTL1 COX11 CPS1 CSNK1G3 CSPP1 CTNNA1 CTSV CUX1 CYFIP1 CYTH2 DARS2 DBT DCUN1D1 DENND3 DENND4C DHCR24 DIP2A DIPK2A DLAT DLD DNAI3 DOCK3 DTNA DTX2 DUSP19 DZIP1 E2F7 EDARADD EFNA5 EIF3F EIF5A2 ELAC2 ELMOD2 EMSY ERCC4 ERICH1 ERO1A EXOC2 EXOSC8 EYA1 FAABTP FAM120A FAM120B FBXO11 FBXW11 FCF1 FEZ2 FGD4 FHIT FHOD3 FKBP14 FKBP5 FN1 FNBP1 FOXG1 FRAS1 FSTL1 FUNDC2 FYTTD1 GALNT11 GALNT12 GALNT2 GAN GATA4 GGCX GK5 GLIPR2 GNAQ GOLPH3L GPALPP1 GPATCH2 GPC6 GPD1L GPI GSE1 GSR GTF3C3 GXYLT2 HECA HELZ2 HERPUD1 HIPK2 HMGN5 IMPACT IQGAP1 IQSEC1 ITPR2 KATNBL1 KDM5A KIF16B KIF24 KIF5B KLF7 KLHL29 KLHL42 KRAS KRR1 KTN1 LAMP1 LAP3 LDLRAD3 LEMD3 LIN28B LIPA LMBR1 LNPEP LPCAT1 LRIF1 LRRC37A2 LRRC40 LRRFIP1 LSAMP LSM5 LYPLA1 MAN1A1 MAP3K20 MAP3K21 MAP3K9 MAP7 MDC1 MECOM MED14 MED30 MEGF9 MELK MFAP3 MGAT4A MGME1 MIB1 MIGA1 MIS18BP1 MLF1 MLLT11 MLLT6 MMD MMUT MRPS33 MSI2 MTAP MTHFD2L MTR MXI1 MYBL1 MYEF2 MYH10 MYO6 NADK2 NASP NBDY NBPF26 NCAPG2 NCBP2 NCK1 NCOA7 NDUFA9 NDUFB6 NEBL NEK4 NELL2 NLN NNT NOMO2 NPIPB3 NPRL3 NUB1 NUCB2 NUMB NUS1 NXT2 OGFOD1 OPA1 OSBPL5 OTX1 PACS1 PAIP1 PAK2 PAQR3 PARG PAWR PCMTD2 PCNX1 PCYOX1 PDCD10 PDCD4 PDE3B PDE8A PDIA5 PDK1 PDK3 PELI2 PEX19 PGM3 PHF21B PHTF2 PHYH PI4K2B PIAS2 PIBF1 PIGH PIGX PIP4P2 PIP5K1A PLCL2 PLOD2 POGLUT1 POLR1B POM121 PPIG PPM1L PPP1R9A PPP6R3 PRKAR1A PRKCA PROS1 PRPSAP2 PSIP1 PSMD12 PTBP3 PTPN13 PTPN4 PTS PUS7L PYM1 RAB11A RAB11FIP4 RAB21 RAB2A RABGAP1 RABGAP1L RASA1 RBL2 RECQL REEP1 RHBDD1 RHOBTB3 RHOQ RILPL1 RIMS3 RNF13 RNF14 RNF144A RNF169 RNF19A ROBO2 RPRD1A RPRD1B RPS27L RPS6KA6 RPTOR RRAS2 RWDD4 SBF2 SCAMP1 SCAMP5 SCOC SCYL2 SEL1L SERINC3 SF3B4 SH3BP5 SIK3 SIL1 SKA2 SKIL SLBP SLC12A6 SLC25A24 SLC30A5 SLC35A3 SLC35G1 SLC36A1 SLC37A3 SLC39A11 SLC47A1 SLCO6A1 SMARCC1 SNX6 SOWAHA SPAG9 SPATA7 SPIRE2 SRBD1 SRGAP2B SRGAP2C SRI STAG1 STAM STARD13 STARD3NL STAU2 STIM1 STXBP3 STYX SUCLA2 SUMF1 SUV39H2 SVIP SYNCRIP TAF1B TAF4B TBC1D32 TBC1D8 TBL1X TCTN3 TGFBR1 THOC2 TIA1 TJP1 TLE4 TLK1 TM9SF3 TMBIM6 TMED8 TMEM123 TMEM41B TMEM65 TMX3 TNFRSF10D TPMT TRAM1 TRAP1 TRAPPC10 TRIM25 TRIM66 TRPS1 TSC22D2 TSEN15 TSPAN6 TTC28 TTC5 TUSC3 TXNDC16 TXNRD1 UBE2D2 UBE2E3 UBE2J1 UBR3 UFM1 USO1 USP9X VGLL4 VSTM4 VWDE WASF3 WASHC2A WDR4 WDR41 WSB2 WWOX XPO4 XPOT YAP1 YES1 YIPF6 ZBTB44 ZC3H3 ZDHHC2 ZFR ZFYVE16 ZNF273 ZNF362 ZNRF1
Column: ADVS-11-2409004-s010.xlsx-Sup_Table_7-Unnamed_1

Genes (402): ABCC4 ABR ACADM ACBD3 ACOT13 ACOX1 ACVR2B ADAM22 ADCY3 ADD3 AEBP2 AFTPH AHNAK AK3 AMMECR1 ANK3 ANKRD36C ANO6 AP1S2 AP3B1 API5 APLP2 AQR ARCN1 ARHGAP35 ARHGEF12 ARL5A ARL6IP5 ARL6IP6 ASCC3 ASF1A ASPM ASS1 ATAD1 ATM ATP13A3 AUTS2 BACE2 BCAT1 BEND4 BLZF1 BNIP3L BRAF BROX BRWD3 C1GALT1C1 C1orf52 CACNA2D3 CAND1 CANX CAPZA2 CARNMT1 CARS1 CATSPERE CBX3 CCND2 CD302 CDC73 CDK14 CDK8 CDYL CELF2 CEP170 CERS6 CFAP20DC CHD8 CHFR CHUK CLASP2 CLMN CNIH4 CNOT7 CNTNAP2 COX15 CPD CPS1 CROT CRY1 CSTPP1 DDAH1 DHX37 DIS3L2 DMXL2 DPH6 DSC2 DSG2 DSTN DTD1 DTNA DTWD2 DYNLT3 EFHD1 EIF1AX EIF2AK2 EIF3H EIF4E3 EIPR1 ELMOD1 ELOC EPPK1 EPS15 ERC1 ESYT2 ETFA EVI5 EXOC5 FAM120A FAM204A FAR1 FAR2 FBXO16 FBXO42 FBXO9 FDFT1 FHIT FHOD3 FIRRM FKBP7 FMNL2 FN1 FNDC3B FNIP2 FOXF2 FRRS1 GAPVD1 GFPT1 GK5 GMDS GMFB GNAI3 GNAL GNB1 GNL3L GPR27 GREB1 GSE1 GXYLT2 H2AZ2 HDAC4 HEBP2 HIGD1A HMGN5 HNRNPA3 HS3ST3A1 HS6ST2 HYCC1 IFT81 IGF2BP3 IMPA1 INTU IPO7 IQSEC1 ITPK1 JADE2 JADE3 JPT2 KDM6A KIF16B KLF7 KSR1 LAMA1 LANCL1 LBR LEMD3 LIX1L LMO7 LNPEP LRP1B LRP8 LTN1 LYSMD3 LZIC MACROD1 MAN1A1 MAP3K20 MAPKBP1 MARCHF6 MARCHF7 MBNL3 MBTPS2 MCUB MDGA2 MED13L MED30 MEGF11 METTL2A MGAT5 MIMS1 MOB1A MPHOSPH6 MRPS33 MSH2 MTDH MTERF3 MTMR12 MTOR MYB MYEF2 MYO6 MYO9A NCK2 NDFIP1 NDFIP2 NDUFB4 NEK3 NEK4 NFAT5 NHSL1 NID1 NLN NPIPB3 NT5DC1 NXT2 OBI1 ODF2L OGFRL1 OSBPL5 PABIR2 PABPC1 PAIP1 PAM PAPOLA PBRM1 PCCA PCCB PCNX1 PDE3B PDE8A PDK3 PDPR PDS5A PDXDC1 PFDN4 PHACTR2 PIAS2 PIGK PLAA PLEKHJ1 POC1B PPM1A PPM1L PPP1CB PPP1R21 PPP2R2A PPP2R5A PRDX1 PRELID3B PREPL PRKAB2 PRKAR1A PRKAR2B PRKCA PRKCE PRKD1 PRPS2 PSMA4 PSMD12 PSMD13 PSTPIP2 PTPRF PUS7L QKI QTRT2 R3HDM1 R3HDM2 RABEP1 RAD51AP1 RALGAPA2 RANBP3 RAP1GDS1 RAP2C RBM33 RBM8A RDH11 REEP3 RELL1 RHOBTB3 RIC1 RIOK3 RNF11 RNF13 RNF146 RNF25 RO60 ROBO1 RPL14 RPL32 RPTOR RRP15 RTN4 RWDD4 SAAL1 SCAI SCAPER SCP2 SCYL3 SEMA6A SEPTIN9 SETD2 SETD4 SGK1 SGO1 SH3RF3 SIPA1L1 SKA2 SKAP2 SLAIN1 SLC15A4 SLC19A1 SLC25A24 SLC25A26 SLC25A3 SLC35A3 SLC38A3 SLC47A1 SLC66A2 SMC2 SMG1 SMG6 SMU1 SNX18 SP3 SPDL1 SPPL2A SPSB4 SPTSSA SREBF2 SRI STAM STARD3NL STAT5B STK26 STK33 STK39 STK4 STMP1 STX8 SUMF1 SUPT6H SUSD5 SYF2 TAF15 TAX1BP1 TFAM THAP4 TM2D1 TM2D3 TM9SF3 TMEM106B TMEM237 TMEM33 TMEM43 TMEM59 TMOD2 TRIM59 TRIM66 TRPC4AP TRPS1 TRRAP TSPAN6 TSPAN7 TSPYL4 TTC28 TTC39C TTC5 TTI1 TUBB2B TUBD1 TXNDC16 UBE2F UBE2J1 UBE2K UHMK1 USP12 USP14 UVSSA VPS41 VPS53 VRK1 VTA1 WASHC1 WDFY1 WDR43 WNK1 WNK2 XPOT YES1 YLPM1 YME1L1 ZBTB44 ZCCHC12 ZDHHC7 ZFHX3 ZFHX4 ZFYVE19 ZMYM2 ZNF217 ZNF500 ZNF598 ZNF608 ZNG1E ZNG1F
Column: ADVS-11-2409004-s004.xlsx-Sup_Table_8-Unnamed_1

Genes (658): AAK1 AASS ABCB7 ABHD2 ABHD3 ABRAXAS1 ACBD3 ACBD7 ACER3 ACOX1 ACSL3 ACSL4 ACSS1 ACTR2 ACVR2B ADH5 ADK ADSL AFG2A AGBL5 AGFG1 AGO3 AGPS AHI1 AKAP12 ALCAM ALG9 ALKBH8 ANKH ANKIB1 ANKRD26 ANTXR2 AP4E1 AP5M1 APAF1 APC APOOL APPL1 ARB2A ARC ARFGEF2 ARFIP1 ARHGAP17 ARHGAP28 ARHGEF39 ARHGEF6 ARIH1 ARL6 ARL8B ARPC5 ARSB ASF1A ATF2 ATF7IP ATL3 ATM ATP10D ATP11B ATP2B1 ATP2B4 ATP9A ATPSCKMT ATRNL1 B3GLCT BAG4 BAHCC1 BBX BCAT1 BET1 BICC1 BMP2K BMPR2 BORCS7 BRCA2 BRD7 BRWD3 BTBD1 BTG2 BZW1 C12orf75 C21orf91 C3orf38 CAB39 CALU CAMK4 CAND1 CATSPERE CBX5 CCDC163 CCDC3 CD302 CD82 CDC14B CDC50A CDC73 CDHR1 CEP192 CEP44 CEP57 CERK CERS6 CHMP3 CISD1 CISD2 CITED2 CLIC4 CLOCK CLPB CLPTM1L CMC1 CMTM6 CNKSR3 CNTLN COG6 COL18A1 COL4A1 COL4A6 COPS8 CPD CRIPT CRISPLD1 CSGALNACT2 CSPP1 CSTPP1 CTDSPL CTDSPL2 CTSL CUL5 CUX1 CXADR CYB5R1 CYP1B1 DBT DCAF12 DCP1A DDX46 DENND4C DERA DGKH DIAPH3 DLGAP4 DMC1 DMD DMTF1 DNAJC16 DNAJC19 DNAJC21 DPY19L1 DPY19L4 DR1 DSC2 DSC3 DTD2 DTWD2 DUT DYM DYNLT2B ECT2 EDEM3 EEF1E1 EGFR EIF1AX EIF3E EIF3M EIF4E3 EIF5A2 ELF2 ELL2 ELP2 EMC2 EOGT EPAS1 ERC1 ERCC8 ERN1 ERO1A ESCO2 ETNK1 EVI5 EXOC6 FAM107B FAM114A2 FAM117A FAM120C FAM149B1 FAM177A1 FAM3C FAN1 FARP1 FBXO25 FER FERMT2 FERRY3 FIG4 FITM2 FKBP14 FLVCR1 FN1 FNDC3A GALNT12 GALNT13 GAS1 GCC1 GCH1 GCLM GGCX GK5 GLCE GLYCTK GM2A GMPS GNA13 GNAL GNB4 GNE GNG4 GNPAT GOPC GPAT3 GPC6 GPD2 GPM6A GPR161 GSKIP GTF2H3 GTF3C2 GTF3C3 HACL1 HDAC2 HDGFL3 HDIP1 HEATR5A HEBP2 HECTD4 HELLS HELZ HERC4 HIGD1A HINT3 HIPK1 HIPK2 HMGN5 HNRNPA1L2 HNRNPD HNRNPR HOOK3 HS2ST1 HSPA4L HSPA9 HTATIP2 IBTK IFT80 IGF1R ILDR2 INPP4A INTS13 IPO5 ITGB3BP ITPKA ITPRID2 IVNS1ABP JCAD KAT2B KAT6A KCTD10 KCTD9 KDM1B KDM5A KIF2A KIRREL1 KLHL13 KLHL23 KLHL42 KPNA1 KRAS L2HGDH LARP1B LARP4 LARS2 LCORL LEPR LEPROT LEPROTL1 LIFR LIMS1 LIN52 LIN7A LIX1L LMBRD2 LNPK LONP2 LOX LRCH2 LRIG1 LRRC58 LSM5 LSM6 LTN1 MAD2L1 MAGI1 MAK MAN1A1 MAN2A1 MAP2K5 MAP2K6 MAP9 MARCHF5 MARCKS MBNL3 MCC MCCC1 MEAF6 MED12L METTL8 MFSD8 MIB1 MID2 MINAR1 MKNK1 MLLT11 MMD MON2 MPHOSPH9 MPPE1 MRAS MRE11 MRPL19 MRPL35 MRPL42 MRS2 MSRB3 MTCH2 MTHFD2L MTMR10 MYCBP NAA50 NBEA NBPF14 NCAM1 NDFIP1 NDUFAF5 NDUFC2 NEK3 NEMP2 NETO2 NEXN NFXL1 NFYB NHEJ1 NHLRC2 NIP7 NKX3-1 NOPCHAP1 NOTCH3 NPIPB13 NPIPB4 NRCAM NSL1 NUP58 OGFRL1 OPN3 OSBPL3 OSBPL6 OSBPL8 OSGEPL1 OSGIN2 OSTM1 PAK2 PAN3 PAQR5 PASK PAWR PCF11 PCNX1 PDE5A PDE6D PDIA3 PDK3 PDLIM5 PDS5A PDS5B PDXDC1 PDZD8 PELI2 PEPD PEX3 PHACTR2 PHAX PHF10 PHKB PICALM PIGA PIGK PIGX PIK3C2B PKIA PKNOX1 PLA2G12A PLEKHA2 PLEKHA3 PLEKHA8 POLA1 POU2F1 PPFIBP1 PPID PPIL3 PPIP5K2 PPM1A PPP1CC PPP1R2 PPP2R2A PPP2R5C PRKAA2 PRKAB2 PRKACB PRKAR1A PRKAR2A PRKD3 PRKG1 PRPF38A PRTFDC1 PRXL2A PSD3 PSME3IP1 PSMG2 PTEN PTK7 PTPN14 PTPN3 PTPN4 PTRHD1 PUS7L RAB10 RAB23 RAB28 RAB33B RAB3IP RAB8B RABGAP1L RALGAPA1 RAP1A RAP1GDS1 RAP2C RASSF3 RAVER2 RB1 RBPJ RCAN1 RCAN3 RECQL RIMS1 RIOK3 RNF121 RNF24 RNMT ROCK1 RPF2 RPL37 RPL9 RPRD1B RPS6KA5 RPS6KA6 RRAGD RRP15 RSF1 RSRC2 RTF1 RUBCNL RUNDC3B SACS SAMD5 SAV1 SCAF11 SCAMP1 SCARB2 SCLT1 SCOC SEC23IP SEC24A SEC24B SEC63 SELENOI SERAC1 SERPINB1 SESN3 SF3B1 SF3B3 SGCB SGTB SKAP2 SKP2 SLC16A10 SLC16A14 SLC24A1 SLC25A21 SLC25A3 SLC30A7 SLC30A9 SLC33A1 SLC35A5 SLC35B4 SLC35E2B SLC35F1 SLC35F5 SLC35G1 SLC38A1 SLC39A6 SLC41A2 SLC44A1 SLC9A7 SLF2 SLK SMARCA1 SMIM30 SNAP23 SNRPD1 SOD2 SOX4 SPA17 SPAG16 SPARC SPIDR SPIRE1 SPRED2 SPRYD7 SRGAP2C SRI STAG2 STAM2 STAMBP STAT5B STIM2 STRBP STS STX6 STYX SUB1 SUCO SUGT1 SYAP1 SYNCRIP SYP SYPL1 SYT14 TAB3 TAF15 TAOK1 TASOR2 TBC1D1 TBC1D23 TBC1D31 TBC1D4 TBL1XR1 TBP TCF24 TCP11L1 TENM1 TEX15 TFAM TFG TGFBR1 TGFBR2 TIMP3 TK2 TM9SF2 TMBIM4 TMCC1 TMCO1 TMED5 TMED8 TMEM106B TMEM117 TMEM14A TMEM161B TMEM181 TMEM237 TMEM33 TMEM38B TMEM41B TMEM59 TMEM87A TMOD3 TMPO TMX4 TOMM34 TOR1A TOR1B TP53INP2 TPST1 TRIM13 TRIM9 TRMT10A TRMT1L TSG101 TSLIG1 TSLIG3B TSN TSPAN12 TSPAN5 TTC19 TTC39C TUBA1C TXNDC15 UBA52 UBAP2L UBASH3B UBE2D3 UBE2G1 UBE2W UBE4A UBXN4 UBXN7 UCHL5 UGGT1 UMAD1 UQCRB USF3 USP13 USP6NL USP9X VAMP4 VCF2 VEZT VPS13B VPS13C VPS36 WAPL WARS2 WBP11 WDHD1 WDR33 WDR37 WDR47 WHAMM WNT5A WSB2 WWC2 XPNPEP3 XPR1 YAP1 YES1 YME1L1 ZBTB33 ZC3H13 ZCCHC24 ZDBF2 ZDHHC2 ZDHHC20 ZHX1 ZMAT2 ZMAT3 ZMYM6 ZNF207 ZNF3 ZNF569 ZNF706 ZNF91 ZYG11B
Column: ADVS-11-2409004-s003.xlsx-Sup_Table_11-Unnamed_1

Genes (538): AASS ABCB10 ABCC6 ABRAXAS1 ACSL4 ACVR2A ACYP2 ADAMTS6 ADD3 ADNP ADSL AFF4 AGO3 AHCYL2 AIDA AKAP7 AKT3 ALDH1L2 ALDH6A1 ALDH7A1 AMFR AMN1 ANK2 ANKH ANKRD13C ANKRD42 APLF APOOL APPL1 AQR ARFGEF2 ARIH1 ARL13B ASH1L ATAD2 ATE1 ATF7IP2 ATG2B ATP11B ATP5MG ATXN7L2 B3GALNT2 B4GALT6 BDP1 BICC1 BIRC6 BRD7 BRWD1 BRWD3 BTF3 C12orf75 C1D C22orf39 C4orf46 CADPS2 CALM1 CAMK2D CAMTA2 CANX CAPN7 CAST CAV1 CAV2 CBR4 CCDC117 CCDC25 CCDC34 CCT6A CD109 CDC14B CDH24 CDIN1 CDK19 CDK6 CDKN1C CDO1 CEP192 CEP57L1 CETN3 CGGBP1 CHCHD7 CHFR CHN1 CHP1 CIAO2A CLCC1 CLCN5 CLIP1 CLIP4 CLPB CMIP CMTM3 CNBP CNDP2 CNOT6 CNTNAP2 COG6 COMMD10 COMMD2 CRIPT CRISPLD1 CRTC3 CTSC CUX1 CXCL16 CYB5A CYCS CYP20A1 DARS1 DCTN6 DDX52 DENND10 DERL2 DNAH14 DNAJC10 DNAJC21 DPH3 DPH5 DPY19L3 DPY19L4 DR1 DSC3 DTL DTWD2 DUSP12 DYNC2H1 EDIL3 EFCAB14 EIF2AK2 EIF2S1 ELOVL2 EMC1 EPB41L3 ERBIN EXOC5 EXTL2 FAM234B FAT3 FBXL20 FBXO17 FBXO25 FBXO33 FBXO7 FBXO9 FBXW2 FGFR1OP2 FLT4 FNDC3B FPGT FREM2 FSTL1 FUBP1 FUNDC2 FXR1 FYTTD1 G2E3 GABPA GALNT1 GALNT7 GANC GART GET1 GID4 GK5 GLI3 GNAI1 GNB4 GNE GNG12 GPCPD1 GPI GPM6A GPM6B GPR180 GRAMD1C GREB1L GSTCD GTF2A1 GUCY1B1 H2AC6 H3-3A HAUS2 HDGFL3 HEATR5B HERC4 HES5 HIPK2 HMGCS1 HNRNPA2B1 HOOK3 HOPX HS6ST2 HSDL1 HSPA13 HSPA4L IAH1 IDE IDH3A IFT56 IMPACT INO80 IPO5 ITM2B ITSN2 JCAD KIDINS220 KIF2A KLHL27 KLHL5 KLHL8 KPNA1 KRR1 KTN1 LAMTOR3 LARP4 LARS1 LDHC LETMD1 LIFR LIN54 LIPA LNPK LOX LPCAT2 LPGAT1 LRRC40 LUC7L2 LYPLA1 LYRM7 MAD2L1 MAGEA2 MAN1B1 MAOA MAP3K1 MAP3K13 MAP3K7 MAP7D2 MAPK8 MARK1 MBNL3 MBOAT2 ME2 MED22 MGST1 MIGA1 MINPP1 MITF MLF1 MME MMS22L MOB1B MOB3B MOCS2 MOXD1 MPHOSPH9 MPLKIP MRAP2 MRE11 MRPL42 MRPL47 MRRF MTHFD1 MTMR2 MTPN MTRF1L MXI1 MXRA7 MYBL1 MYCBP MYO10 MYO1B MYO5A MYO5B MYO5C N4BP2 NAAA NADK2 NCBP3 NCOA1 NCOR1 NDC80 NDUFAF6 NEK4 NFYB NHLRC2 NKD1 NLN NR1D2 NREP NRP1 NSD2 NSD3 NSL1 NTAQ1 NUDT21 NUDT3 NXT2 ODR4 OGFRL1 OLA1 ORMDL1 OSBPL8 OXCT1 PAK2 PAQR3 PBK PBRM1 PCNX4 PDE4DIP PDHA1 PDK1 PDK3 PDZD8 PECR PEX19 PEX2 PEX26 PFKFB2 PGK1 PGS1 PHF20L1 PIGM PIKFYVE PJA2 PLA2G12A PLCL2 PLEKHA3 PLRG1 PLS1 PLXDC2 PMAIP1 PMS1 PNRC1 POC1B POPDC1 POU3F3 PPFIBP1 PPM1A PPM1E PPP1R2 PPP2R1B PPP2R5A PPP6R3 PRDM11 PRKAA2 PRKAR2A PRKAR2B PRKCI PRMT6 PROSER1 PRPS2 PRR11 PRSS23 PSD3 PSMC2 PSMD10 PTPN12 PTPN2 PTPRG PUM2 RAB21 RAB8B RALBP1 RALGPS2 RAP1A RAVER2 RB1 RBMS2 RC3H1 RCN2 RDH11 REPS2 RHBDD1 RHOQ RINT1 RIT1 RNF141 RNF2 RNF213 RNF40 RNGTT ROCK2 RPS20 RPS6KA3 RPS6KB1 RRM2B RRP15 SASH1 SC5D SCAF11 SCCPDH SCRN3 SEC23A SELENOT SENP7 SERBP1 SERINC3 SESTD1 SETD7 SGCB SH3GLB1 SHCBP1 SHISAL1 SHMT1 SHOC2 SHTN1 SKIC3 SKP1 SLAIN2 SLC10A7 SLC12A2 SLC19A2 SLC25A25 SLC25A40 SLC30A5 SLC31A1 SLC35A3 SLC35E3 SLC35G1 SLC44A1 SLC44A5 SLC45A4 SLC6A15 SLC7A2 SLC9A7 SLC9D1 SLMAP SLU7 SMN1 SNRNP27 SNX27 SNX6 SON SOS2 SOX6 SPRY2 SRD5A1 SREK1IP1 SRGAP1 SRI SRPRB SSH2 SSX2IP STARD4 STAU2 STK26 STRN STT3A STYX SUGT1 SVIP TAF15 TAF1D TAF8 TAF9B TAOK3 TAPBP TATDN3 TBC1D31 TCAIM TCEAL1 TCEAL9 TCF7L2 TCTN2 TENM3 TIAL1 TIMELESS TIMP3 TLCD4 TLL1 TMCO1 TMED2 TMEM106B TMEM170B TMEM192 TMEM237 TMEM33 TMEM38B TMEM59 TMEM65 TMEM67 TMTC4 TMX3 TNFRSF10D TOGARAM1 TOX4 TPMT TRAK2 TRAM1 TSLIG1 TSPAN7 TTC5 TUT4 TUT7 TXNDC15 UBA6 UBASH3B UBE2H UBE2K UBE2V2 UBR1 UBXN2B UHRF2 UQCRB USF3 USP13 USP14 USP30 USP9X UTP11 VAMP4 VAV3 VGLL4 VMP1 VPS36 VTA1 WIPF1 WSB2 WWC2 XPR1 YAP1 ZBTB34 ZBTB44 ZC3H6 ZDBF2 ZFAND1 ZFTA ZGRF1 ZNF207 ZNF273 ZNF280C ZNF326 ZNF362 ZNF674 ZNF717 ZNF791 ZNRF2 ZRANB2
Column: ADVS-11-2409004-s005.xlsx-Sup_Table_12-Unnamed_1

Paper: PMC11615753
